Source: Rummagene, which extracts columns of genes from supplementary tables. Genes are given as human symbols even where the study used another organism, and not in the table's order.

Genes (7): CXCL10, IL7R, CD2, GZMB, LCK, CD27, IL2RG
Column: main.nxml--Gene
Caption: (Fig. 5B). Seven common genes were obtained by PPI network and WGCNA (Fig. 5C). **Table 2**  The information of 7 hub genesIL7RCD27CXCL10LCKCD2GZMBIL2RG

Genes (8): CD27, GZMB, GAPDH, IL2RG, IL15, CXCL10, IL7R, CD2
Column: mmc1.docx-0-Gene
Caption: Multimedia component 1

Paper: PMC9868484
